Paper: PMC4226489
Source: Rummagene, which extracts columns of genes from supplementary tables. Genes are given as human symbols even where the study used another organism, and not in the table's order.

Column: pone.0111889.s001.docx-0-Unnamed_1; pone.0111889.s002.docx-0-Unnamed_1; pone.0111889.s003.docx-0-Unnamed_1
Caption: presence of sulphide, GD1 had a significantly shorter MGT than GD2 (p = 0.0156, **Table S1**)  P-values of pairwise comparisons between species with the same treatment. PERMANOVA (Euclidean distances, 9999 permutations) was used for the pairwise comparisons. The table part between double lines contains the variable factor species (GD1-3) on which we performed pairwise comparisons for the variables in column 2. Row 1–2 and column 1 contain fixed factor levels for the respective column and row. Significant p-values are indicated with an asterisk.(DOCX)  Click here for additional data file
Genes (5): ATXN3, MID1, NCR3, PPP2R3C, ALCAM
